Paper: PMC9557251
Source: Rummagene, which extracts columns of genes from supplementary tables. Genes are given as human symbols even where the study used another organism, and not in the table's order.

Column: 6042334.f2.txt--ID
Caption: Table S2 Immune checkpoint related genes  Click here for additional data file
Genes (43): BTLA BTNL2 CD160 CD200 CD200R1 CD244 CD27 CD274 CD276 CD28 CD40 CD40LG CD44 CD48 CD70 CD80 CD86 CTLA4 HAVCR2 HHLA2 ID1 KIR3DL1 LAG3 LAIR1 LGALS9 NRP1 PDCD1 PDCD1LG2 TIGIT TMIGD2 TNFRSF14 TNFRSF18 TNFRSF25 TNFRSF4 TNFRSF8 TNFRSF9 TNFSF14 TNFSF15 TNFSF18 TNFSF4 TNFSF9 VSIR VTCN1
